Paper: PMC12804028
Source: Rummagene, which extracts columns of genes from supplementary tables. Genes are given as human symbols even where the study used another organism, and not in the table's order.

Column: main.nxml-Table_2-Genes
Genes (6): ELOVL7 FABP1 LPL MOGAT1 SLC27A1 ULK2
